Paper: PMC13575109 (part 1 of 5)
Gene lists read by software from the paper's tables and supplementary files (Rummagene). Names were converted to human gene symbols, whatever the organism studied; row order is not kept.

Column: 41467_2026_76688_MOESM8_ESM.xlsx-Table_S6-Supplementary_Data_6_-_for_Figures_3f_g
Genes (1096): ZNF157, ZNF436, ZNF513, ISL1, ZBTB8B, ZBTB8A, ZNF300, ZKSCAN3, DLX6, ZNF585B, MYRF, PAX5, ZNF416, TGIF1, ZNF324B, ASCL1, ZNF182, ZNF587, NR1D1, ZFPM1, NR2F1, TEAD1, HOXA10, CHCHD2, ETV2, STAT6, NR2E1, ZBTB26, ZNF728, ONECUT2, ZNF429, ZNF43, ZNF93, ATF5, CUX2, NANOG, FOXP1, FLI1, NFKBIZ, KLF6, KLF4, PPARD, ELK3, PRDM16, ZNF133, SREBF1, ZNF175, ZNF418, PBX2, MEIS2, BCL11A, ZNF773, ELK4, KLF16, FOXP3, ZNF549, NKX6-2, ALX1, ZNF765, JUN, NFKBIE, ZNF174, GCFC2, KAT6A, KLF2, THAP1, SOX12, HES6, SOX13, FOXI1, PBX3, PURB, ZNF763, TBP, DDIT3, ZNF599, BNC2, ZNF16, ELF2, ZNF626, MYBL1, ATF7, BMAL1, ZNF484, LEF1, ATRX, ZNF148, POU5F1B, ZNF382, ZSCAN30, HES5, ZNF177, ZNF624, ZNF764, ZNF738, CREB5, TFAP4, TCF3, ZNF285, FOXD4L1, ZNF525, SOX15, NR1H2, ZNF274, ZNF736, ZBTB2, SOX3, ZNF565, ZNF596, GATAD1, IRF2, ZNF543, ZBTB25, ZNF486, ZNF554, GLI1, SCRT1, SNAI1, ZNF398, FOS, PRDM6, EGR2, PROX2, ZNF536, ZFP1, LHX4, YY2, ZNF423, NFAT5, JUNB, ZNF284, ZNF420, ZNF107, THRB, ZNF99, KMT2B, UBTF, ZNF335, GLI3, ATF6, ZNF444, GMEB1, ZNF396, NFATC2, ZNF621, ZNF221, THAP11, MBD1, GTF3A, TBX19, CEBPB, SOX6, ZNF551, MESP2, ZNF430, IRX1, MTA3, MEF2C, KAT7, GFI1, SHOX2, ZSCAN21, ZNF439, CREB1, FOSB, CEBPG, ZNF649, SATB2, ETS1, ZSCAN9, FOSL1, NR2F2, BCL6, HEY1, ZNF18, ALX4, E2F7, ZNF582, ZNF688, PRDM1, ZNF449, ZNF225, EGR1, CEBPA, RORC, TET2, EMX2, HAND2, BACH2, TEAD2, NPAS4, ZBTB48, SOX30, ZNF814, ZNF586, LHX2, KAT5, ZNF573, BATF, MYT1L, ERG, ZNF124, ZNF384, ZSCAN32, ZNF600, ZNF510, ZNF667, ZNF571, E2F1, KLF13, L3MBTL3, TCF4, ZNF34, ZNF891, ZNF257, ZNF81, ZNF638, SSRP1, RUNX1, BACH1, ZNF90, ZFHX2, VDR, ZBTB21, ELF3, PRRX1, POU3F2, TEF, ZFP14, ZNF142, ZNF732, ZNF140, ZNF534, ZBTB46, ID1, ZNF548, ZBTB18, ZSCAN29, HNF4G, ZNF419, ZNF14, MAF, ZNF234, XBP1, HIC2, MESP1, NUPR1, ZNF707, ZNF761, HINFP, MEF2D, ZNF782, FOXK2, RC3H1, KLF8, CSRP1, PEG3, NFKBID, CREBZF, TBR1, DLX2, NR1H3, ETS2, STAT4, POU2F1, MXD3, HMGA2, RARB, ZNF57, NKX3-1, ZKSCAN1, TFCP2L1, GFI1B, ZNF441, PLAGL1, ZNF160, ZNF222, ZFPM2, KLF12, ZNF567, HIF3A, HSF1, ZNF853, REL, ZNF426, RFX5, ATF3, ZNF786, ZNF829, FOXO1, ZNF557, ZNF408, ZSCAN23, CREM, SOHLH1, ZIM2, ZNF780A, RFX7, PITX2, CTCFL, KLF10, ZNF713, ZFHX3, FOXQ1, ZBTB7B, FOXP2, PAX7, ZNF615, ZNF540, ZNF141, ZNF44, ZHX2, ZNF100, TCF7, ZBTB45, ZNF135, PHF19, IKZF5, EHF, ZNF584, ZNF716, PPARA, ZEB2, ZNF470, STAT3, ZNF415, ZNF547, MYCN, ZNF74, ZNF394, SOX9, RELB, ZNF75A, ZNF585A, ZNF566, TSHZ3, ZNF562, ZSCAN20, ELF1, NFYA, SIX1, ZNF248, ZNF28, BSX, ZNF846, ZNF709, ZFP82, BBX, NUPR2, PRDM10, RORA, SOX1, ZNF253, PURA, ZNF670, SATB1, ZNF778, NFX1, ZNF589, ZNF45, ZNF92, POU3F3, ZBED3, DLX1, E2F4, ZC3H8, NHLH1, ZNF888, ZIK1, FOXS1, ID3, TEAD3, PRDM4, ZNF792, THAP8, TSHZ2, ZNF425, RB1, ZNF805, ZNF662, ZNF496, ZNF561, GZF1, HES4, KAT8, ZNF311, SP7, RXRA, PAX8, ZNF37A, TGIF2, HOXC10, ZNF224, CXXC1, ZNF749, FOXP4, ZNF154, ZNF462, IKZF2, ARNT2, EGR4, SIX2, NR1I2, ZNF212, NKX2-2, ZNF620, ZNF417, PBX1, FOXJ1, STAT1, ZNF485, RHOXF1, PBX4, ZNF529, LRRFIP1, PAX9, DNMT3A, ZNF530, IKZF1, ZNF235, ZNF644, LMX1B, OLIG2, ZNF230, MXI1, ZNF875, ZNF879, ZNF7, ZNF208, NFIC, ZBED4, ZNF468, ZNF362, FOXK1, ZNF790, PGR, HES2, ZNF25, ZNF292, IRX5, CNBP, ZNF560, NPAS3, ZNF527, SIM1, ZNF23, ZNF114, ZNF354A, ARID5B, ZNF552, ZNF500, INSM1, RXRB, MXD1, TFEB, NR3C1, USF1, MTA1, TBX18, ZNF443, PPARG, BHLHA15, TBX3, ARID4B, HESX1, LHX9, RARG, SP3, ZNF404, DMRT2, PKNOX1, ZBTB47, ZNF286A, PHF6, ETV7, ZBTB39, BATF3, NKX6-1, ZNF454, FOXN2, NFKB2, ETV4, ZHX3, KLF15, ZNF860, BCL3, BATF2, ZGLP1, GSX1, TBX2, RBL2, CEBPD, SPI1, ZNF490, TP63, ZNF433, ZBTB6, ZNF264, GLIS1, DMRT1, SP140L, RAI1, TFDP1, ZNF233, ZNF169, RFX1, IRF1, RBPJ, NEUROD2, ARID1B, MYEF2, TCF7L2, TP53, ATF1, MYNN, BCL6B, SIX6, RFX4, NR2C1, ZNF354C, NFATC4, MYT1, NANOGP8, ZNF316, JDP2, IRX2, ZNF777, ATOH8, ESRRA, ATF4, ZNF432, SOX10, SP140, ETV3, TCFL5, ZNF26, ZNF3, FOXM1, ZNF516, ZNF607, ZNF337, ZNF397, CAMTA2, ZNF263, MSX1, MTF2, ZNF610, SP110, SP9, MTA2, ZNF544, LHX6, L3MBTL4, THAP3, ZNF431, ZFP30, MZF1, ZBTB12, PRDM11, ZNF445, BHLHE41, ZNF254, GBX2, PLAG1, ZNF674, MAFG, MEIS1, ZNF583, ZKSCAN7, ZFP37, ZNF334, ZNF783, TBX21, ZNF680, MAFK, ZNF205, KLF5, SOX7, ZNF721, ZNF729, ZNF275, ZNF101, IRF3, ZEB1, SPDEF, GATAD2B, ZNF211, NFIB, NFIX, OTP, STAT5B, ZNF714, IRF6, GRHL3, ZNF574, MECOM, IRF7, GABPA, ZNF226, ZNF559-ZNF177, ARID3A, TRPS1, ZNF619, TAL1, BMAL2, FOXO4, ZNF440, BARHL2, NR2C2, CDCA7L, ZNF492, STAT2, ZNF556, ZNF559, TET1, ZBTB24, VEZF1, NFKBIL1, FOXR2, TCF20, GATA1, SOX2, ZNF880, CREB3L4, RELA, ZNF287, NFYC, ZNF98, SOX11, NFATC1, ESR1, ZNF555, ZNF189, ZIC1, ZNF112, ZKSCAN8, RUNX2, ZNF681, ZNF700, ZKSCAN5, KDM2B, PKNOX2, SP2, FEZF2, ZFP92, ZNF483, ZBTB17, ZNF77, SNAPC4, E2F5, MXD4, IRF9, ONECUT1, NR2F6, ZNF19, ID4, ZNF410, ZNF268, HNF1B, THAP5, ZSCAN18, ZNF320, ATF2, RUNX3, IKZF4, ZNF8, VAX1, MEF2A, ZNF668, NFE2L1, FBXL19, ZNF791, ZNF823, HSF2, ZNF597, FOXO3, ZNF85, ZNF10, STAT5A, NKRF, MAX, RXRG, ZBTB14, PLAGL2, MITF, ZNF12, FOXJ2, SIX5, ZNF514, PRDM2, ZBTB43, OLIG1, ZSCAN1, CIC, L3MBTL1, CASZ1, ZNF578, L3MBTL2, ZNF772, HSF4, NFE2L2, CTCF, INSM2, HMX3, TEAD4, AKNA, NR3C2, ARID1A, ZBTB5, GLIS3, ZNF304, ZNF84, ZNF442, FOXI2, ZNF687, DLX5, RORB, KMT2A, ARID5A, RFX3, GLIS2, TONSL, NPAS1, ZFP90, ZNF699, THAP7, KLF17, GLI2, KAT6B, SIM2, NRL, TFEC, ZNF563, HOPX, ZNF677, HIF1A, NFIL3, HOMEZ, TBPL1, MAFB, ZBTB40, TWIST2, AIRE, ZNF546, GBX1, ZNF613, ZNF461, SRF, ZNF737, ID2, ZNF30, REST, FOXJ3, RFX2, PRDM8, ZNF606, CLOCK, AHRR, ZNF324, ZKSCAN4, PHF1, ZNF283, TBX4, ZNF671, ZNF17, ZNF180, ZNF33A, AHR, ISL2, PAX6, NKX2-8, ZSCAN12, KLF11, ZNF136, ZNF727, TCF7L1, ZNF569, ZBTB37, ATOH7, ZNF641, KLF7, HLF, ZNF251, NPAS2, ZNF223, VSX1, ZNF213, ZNF232, ZNF519, ZNF577, ZNF776, MYC, NFIA, ZIC3, SIX4, ZNF746, KLF9, ZNF766, ZNF33B, ZNF517, LRRFIP2, ZBTB20, AEBP2, EBF2, ZNF331, JUND, DMRTA1, UBP1, THRA, CCNDBP1, MAFF, ZNF250, HIVEP3, ZNF354B, RC3H2, ZNF850, FOXD2, ZFP69, POU3F1, ZSCAN25, ZNF20, ZNF350, THAP10, MTF1, ZFP28, ZHX1, ZNF614, CREB3, ZNF793, NR4A3, SOX21, ZNF627, ST18, SP4, RPA1, ZSCAN31, PRDM5, SP1, ZBTB44, YBX1, ZNF550, ZNF184, MNT, DMTF1, ZNF473, ZNF343, NFATC3, ZNF446, ZNF229, ZNF799, HOXA3, ZNF195, ZBTB3, ZFP69B, ZNF808, ZNF256, ZIC2, ZBTB22, ZNF200, TSHZ1, ZNF570, TFDP2, YY1, MKX, ATF6B, CXXC4, ZNF317, ARNT, HEYL, ZNF785, ZNF273, ZNF836, ZNF726, SOX4, NFYB, POU2F2, SP100, NHLH2, TFAP2D, ZNF407, POU6F2, POU3F4, CIART, ARID2, GON4L, ZBTB9, ZNF526, IRF4, GSC, ZKSCAN2, ZSCAN26, POU6F1, FOXF1, ZNF684, ZBTB34, ZBTB11, ZNF701, ESRRB, MYCL, RERE, MN1, TFE3, NR4A2, SIX3, ZNF202, ZNF480, ZNF768, FOXD4L5, NR1D2, FOXN4, NR4A1, CREB3L3, ZNF460, ZNF66, ZBTB16, TBX1, OSR1, ZBTB33, ETV6, TCF12, ZC4H2, CREB3L2, HIVEP2, CREB3L1, ZBTB41, EBF1, BHLHA9, CREBBP, SOX5, ZNF132, ZNF665, GATAD2A, HMGA1, ZFHX4, LHX5, ZSCAN2, ZNF75D, SOX14, ZNF181, ZNF689, FOXN3, ZNF521, ZNF630, SOX8, ZBED6, ADNP2, LYAR, ZNF383, HIC1, ZNF780B, ZNF605, TFCP2, ZNF669, ZNF528, EBF3, ZNF219, MLX, CSRP2, FOXD4, NFE2, ETV5, KLF3, SREBF2, ZNF215, ZNF616, EBF4, MLXIPL, DNMT3B, ZBTB4, ELK1, DBX2, ZSCAN5A, ZNF91, PRDM7, EGR3, HIVEP1, NR6A1, IRF5, NEUROD1, ZNF611, GABPB1, ZNF718, HES1, ZNF813, PROX1, ZNF341, MYF6, ZNF267, MIXL1, CXXC5, ZNF595, ZBTB35, BHLHE40, KDM2A, NR0B1, ZNF845, FOSL2, ZNF750, RARA, ZNF730, NKX2-4, TET3, PRDM13, ESR2, ZSCAN16, MEIS3, CNOT4, USF2, HBP1, ZNF155, ZNF302, RBAK, TMEM18, IRX3, ZNF675, ZNF568, ZNF41, DEAF1, NFKBIA, MLXIP, BCL11B, ZNF333, YBX3, ZNF711, NFKBIB, ZNF708, ARGFX, DBP, FOXO6, PATZ1, ZBTB7A, E2F6, TBX22, E2F3, ZBTB10, E4F1, ZNF816, ZNF214, ZNF564, ZNF682, ZNF623, ARID3B, ZNF658, ZNF471, RREB1, ZNF841, NFKB1, GMEB2, PAX2, ETV1, GRHL1, ZNF79, ZBTB38, RBL1, FEZF1, GRHL2, ZNF165, ZNF24, FOXD1, ZBTB1, TFAP2E, EPAS1, VAX2, ARID4A, ZNF227, DNMT1, CAMTA1, NKX2-1, EP300, CARF, ZBTB7C, HDX, ZNF717, ZNF676, HEY2, ZBTB49, PRDM15, NR5A2, ZNF506, ESRRG, ZNF282, HMBOX1, CUX1, ZNF83, ADNP, ZSCAN22, E2F2, ZNF2, ZNF724, FOXL1, ERF, GABPB2, FOXB1, ZNF558, ZNF347, AR

Column: 41467_2026_76688_MOESM8_ESM.xlsx-Table_S6-Unnamed_1
Genes (1097): ZNF707, SP140L, PURB, ZNF514, ZNF449, RBL1, MLXIP, TFAP2D, KDM2A, BATF3, ZNF223, SNAI1, STAT4, ZBTB34, NKX2-1, SIX6, FOXP4, ZSCAN20, HAND2, ZNF589, NKX2-4, PROX1, DNMT1, TRPS1, ZNF860, ZNF490, ZBTB4, HNF1B, PLAG1, ZNF630, ZIC3, ZNF2, ZNF85, BHLHE40, HEYL, RFX4, ZC4H2, PRDM4, DBX2, CREB1, ZNF337, ATF4, MYF6, MYT1, ZNF443, ZNF165, DLX5, UBTF, ZNF286A, NFE2L2, ZBTB3, ZNF615, ZBTB38, POU2F1, ZNF208, CREB3L3, ZNF213, ELK1, ZNF558, CASZ1, ZNF285, ZNF619, ZNF263, TBPL1, ESR2, NFKB2, THAP3, E2F2, ZNF688, TSHZ1, HIVEP3, DLX2, ZNF41, ZBTB12, ZNF689, KLF6, ZNF229, TET1, DMRTA1, MAF, NFAT5, ZNF251, MSX1, ZNF516, LYAR, CREB5, NFKBIA, OLIG2, FBXL19, EGR3, SP110, ZNF777, ZNF93, L3MBTL3, TSHZ2, MXD1, ZNF529, ZNF287, TBX22, KAT6B, ZNF426, IRX3, ZSCAN12, ZNF408, HMX3, ZNF462, SOHLH1, ZNF761, PRRX1, ZNF160, TGIF1, NFE2, SRF, ZNF460, ZNF324B, ZBTB16, ZNF302, IKZF2, ZNF484, MECOM, ZNF841, ZFP92, SOX4, ZNF341, ZNF549, CXXC5, ZNF485, ZNF778, KAT6A, NFIX, ZNF169, MYCN, THAP5, ZHX3, CTCFL, ZNF708, NPAS2, KLF12, DMRT2, TBX18, ZNF780A, ZNF320, RBAK, ZNF177, NFATC3, YBX3, NHLH1, RORC, RPA1, TSHZ3, THAP11, HSF2, HIC1, ZIC2, ZBTB47, NUPR2, STAT6, ZNF425, ZNF189, SOX6, ZNF317, ZNF585A, TFEC, ADNP, ZNF574, NKX2-8, ZBED6, ZNF525, ZEB1, PRDM10, MESP1, GLIS1, SP9, SOX9, CREBZF, ZNF333, NANOG, ZNF561, ZNF587, ARNT2, TFDP2, ID1, SOX8, NFX1, ZNF215, ZNF845, CREB3L4, TBR1, JUNB, ARID4A, CEBPA, MLXIPL, ZNF540, ZNF676, ZNF83, ZNF232, TCF7L2, GRHL1, ZFHX3, ZNF254, VSX1, ZFP90, GFI1, ZNF26, SATB1, MYT1L, ZNF90, PAX9, ZNF250, FOXI2, ZNF16, PBX3, PRDM16, MBD1, ZNF850, ZNF91, TGIF2, ELF1, RUNX2, ZKSCAN3, ATOH8, KLF3, NFATC1, ZNF597, HOPX, ZNF157, BACH2, FOSB, ARID3A, TFCP2L1, FOXK1, ZNF624, FOXD4L1, ZNF546, ZBTB10, PLAGL1, SCRT1, ZBTB7A, SSRP1, ZFP37, ZNF582, TEAD3, NFIA, NFKB1, POU6F1, KAT7, ZBTB37, BCL6, SPI1, ZSCAN2, ZNF765, RBPJ, ZNF573, BHLHA15, RFX5, NHLH2, CREBBP, ZNF783, ATOH7, ZNF292, ZNF45, TFE3, TEAD4, HNF4G, FOXQ1, ZNF12, SOX13, KMT2A, NKX6-2, RHOXF1, ZNF430, ZNF200, STAT2, ZSCAN1, JDP2, ZNF141, ZNF641, HDX, GBX2, POU6F2, ZNF888, ZNF354A, ZNF559, ZNF564, E2F7, FOXN4, ZNF181, ZFHX4, ZNF737, ZNF136, CCNDBP1, ZNF732, ZNF605, ZNF577, PBX2, MXI1, MAFB, ZBTB46, ARNT, FOXD2, ZNF766, ZNF154, LHX2, ZNF429, GCFC2, SP100, ETV6, SIX4, ZNF480, ASCL1, ALX1, ELK3, ZNF33B, NR4A3, ZBTB1, ZNF792, ZNF24, GATAD2B, ZBTB24, BCL3, ZNF473, L3MBTL4, ZNF709, ZBTB9, ZFP28, FOXK2, PBX1, RXRA, PEG3, CSRP2, ZNF836, FOXO3, INSM1, EBF1, DLX6, MZF1, SREBF2, ZNF607, ZNF275, FOXJ2, GLI1, ZNF396, PAX5, NFE2L1, POU2F2, LRRFIP1, TBX1, ZNF423, TBX21, MYNN, SP2, ZNF675, TET3, RAI1, IKZF5, ZNF614, ZNF483, FEZF2, ZNF30, ZFHX2, NR2E1, ELK4, ZNF536, ZNF256, HIF3A, PROX2, E4F1, ARID3B, KLF4, NFIL3, ZBTB2, ZHX2, HOXA10, ZNF674, MEIS1, NR4A2, PPARG, PPARA, ZBTB17, ZNF225, IKZF1, ZNF880, ZNF140, POU3F3, ZNF644, ZNF668, RARG, MTA2, CREB3L2, PRDM8, VAX2, SOX2, ZNF829, MYBL1, MYCL, ZNF717, ZNF274, TBP, NR4A1, ZNF417, YY2, ZNF699, ZNF714, AIRE, ETV3, ZKSCAN4, REL, CNOT4, SP1, ZNF8, TMEM18, ZNF324, ZNF879, ZNF551, ALX4, ZNF718, ETV7, MTA1, ZNF785, NR3C1, NR6A1, ZNF570, ZNF100, ZBTB39, ZNF727, BMAL1, CHCHD2, NFATC4, KDM2B, ID4, TFCP2, ZNF805, LHX9, ZNF846, ZNF613, NFKBIB, KAT5, HIF1A, ZNF600, GATAD1, ERG, NANOGP8, ZNF669, ZBTB20, MAFK, ARID1B, YY1, ZNF235, POU3F4, ZSCAN21, ZBTB48, BATF2, THRB, STAT5A, PAX6, ZNF436, IRF5, GABPB2, KLF10, GABPA, ZNF623, ZNF135, ZNF627, CIART, ZNF471, NRL, BATF, NR3C2, TONSL, ZNF439, CNBP, FOXI1, FOXP1, GMEB1, ZNF354B, ZNF492, ZC3H8, ZGLP1, ZKSCAN2, ZSCAN25, ZNF567, ZNF568, L3MBTL1, PHF19, ZNF180, MITF, MEIS2, ZNF521, EP300, ZNF362, ZNF57, ZNF584, KLF16, POU5F1B, PHF6, ZNF267, ZNF98, NR5A2, ZNF681, TP63, IRX2, ZFP14, HIVEP2, HBP1, PRDM13, SOX5, ZNF544, ZNF431, LHX4, NFKBIZ, USF1, ZNF578, PAX7, ZNF670, ZNF716, ZNF552, EPAS1, ZNF816, ADNP2, ARGFX, SOX14, MYRF, ZNF420, HOMEZ, ISL2, MTF1, IRX1, EGR2, ERF, ZNF780B, ZBTB49, VEZF1, TFAP2E, ATF6B, RARB, ETV2, KAT8, ZNF468, TCF7, CREB3, FLI1, NR2C2, ZSCAN29, ZNF34, ZNF729, MTA3, FOXB1, ZNF77, BHLHA9, ZIM2, ONECUT2, KLF15, KLF9, E2F3, GABPB1, ZNF763, KLF7, NR1I2, ZBTB11, DMRT1, ZNF444, ZNF226, EGR4, HIVEP1, PRDM11, FOXS1, KLF2, ETS1, NPAS4, PRDM1, ZNF620, ZNF410, IRF6, RARA, IRF7, ZNF470, FOXD4, NFATC2, ZNF791, FOS, CXXC4, ZNF813, HIC2, ATF7, BHLHE41, ZNF768, ZNF66, ZIC1, TWIST2, DBP, THRA, ZNF234, TCF20, ZBTB40, ZNF814, ZNF419, BCL11A, FOXF1, ZNF560, ARID2, ZNF621, RC3H2, CDCA7L, ZNF335, ZFP69, CSRP1, ZNF283, ZBTB18, MTF2, ZBTB41, ZNF772, E2F1, FEZF1, ZNF823, ESRRB, RELA, KLF17, ID3, ZNF382, NFYC, OSR1, PRDM7, FOXN3, ZNF404, ZNF730, RORA, ZNF282, ZNF461, IRF4, RREB1, ARID4B, ZNF284, FOXO1, FOXP3, NFIB, RORB, THAP8, ATF5, ZNF268, CREM, NFYA, ZNF222, LRRFIP2, ZNF738, ZNF583, SOX10, ZNF273, ESR1, ZNF212, ZNF682, MAFF, TCF3, SOX1, ZNF311, MKX, JUND, ZNF316, SP4, SPDEF, SOX21, ZSCAN30, ZNF350, TBX19, ZNF513, GRHL2, HLF, ZNF14, ZNF202, ZNF519, NFKBID, BSX, HMGA2, HOXC10, ZSCAN32, HES1, IKZF4, CARF, PLAGL2, ZNF415, TFAP4, ZNF79, ZNF74, E2F6, L3MBTL2, MIXL1, ZBTB22, UBP1, JUN, PKNOX2, ZNF596, ZNF595, ZBTB7C, RUNX3, ZNF562, POU3F2, BCL6B, ZNF224, RFX2, CUX1, ZNF526, OTP, TEAD2, AKNA, CTCF, DLX1, DMTF1, MEF2A, NFKBIE, SP140, ZNF649, NR1H2, ZFP30, ZNF599, ETV1, ZNF677, TCF4, SOX7, ZNF248, ZSCAN18, RFX7, ZNF626, SOX12, ZNF782, MAFG, ZNF506, ZNF148, EBF3, LMX1B, RXRB, MLX, ZNF219, FOXO4, ZNF81, ZNF586, ZNF75A, LHX5, KLF8, ZNF616, MNT, HINFP, PITX2, ZBTB25, ZNF99, ZNF211, ZKSCAN5, TFEB, ZNF182, ZBTB35, AHRR, ZNF25, ZNF18, OLIG1, FOSL1, PRDM5, ZNF23, NR1D2, ZNF257, ZNF383, ZNF566, GATA1, ZNF684, ZNF606, GBX1, ZNF343, ZNF264, HMGA1, ISL1, RERE, DEAF1, BACH1, ZNF799, ZNF585B, ZNF556, NEUROD1, ZSCAN5A, ETS2, MEIS3, ZNF20, ZNF808, DNMT3B, MYEF2, ZBTB26, CAMTA1, CXXC1, ELF3, PPARD, ZNF555, RUNX1, ETV4, ZNF432, BBX, ZNF750, ZNF28, BMAL2, ZKSCAN7, TET2, IRF3, NR0B1, EBF4, ZNF773, ZNF611, ZNF547, DDIT3, ZBTB14, CEBPB, GSC, ZNF764, AR, CAMTA2, TAL1, ZSCAN16, ONECUT1, NKRF, ARID1A, ZNF662, ZNF384, MESP2, ZNF230, MYC, ZNF496, HSF4, ATRX, EHF, ZNF534, ETV5, USF2, ZNF793, SNAPC4, ZNF354C, ZFP1, ZNF418, HES5, ZNF334, ZNF749, GTF3A, SIM1, KLF5, GZF1, ZSCAN31, PAX8, TCF7L1, ZFP69B, SATB2, BNC2, PATZ1, ZNF711, GLIS3, SIM2, RFX1, ZNF701, LHX6, ZNF557, PAX2, ZNF184, ZNF563, ZBED4, RC3H1, HEY2, NKX6-1, ZNF84, TBX4, ZNF114, MXD3, AEBP2, NR2F1, ZNF790, SP3, E2F4, ZNF776, SOX30, ZNF638, ZNF736, FOXO6, RFX3, ARID5B, ZNF175, ZNF700, ZNF233, ZNF550, PRDM15, HOXA3, ZHX1, ZNF397, ZNF174, TBX3, PGR, ST18, ZNF786, ZNF7, FOXL1, ZNF559-ZNF177, ZNF132, ELF2, BCL11B, KLF13, ZFPM1, NPAS1, ZNF442, ZNF394, ZNF726, ZSCAN23, ESRRG, THAP1, ZSCAN22, PRDM6, ZBTB21, TBX2, KMT2B, ARID5A, ZNF610, ZNF44, ZNF3, NR1D1, BARHL2, RXRG, CEBPG, ZNF517, GLIS2, FOXM1, GON4L, NKX3-1, TFDP1, ATF1, NPAS3, ID2, ZNF433, SP7, SOX11, ATF6, LEF1, ZNF75D, ZNF721, ZBTB8A, MXD4, RBL2, FOSL2, ZNF510, NFIC, IRX5, STAT5B, ZNF687, MN1, IRF2, EBF2, NR2F2, ZNF253, ZSCAN9, ZNF528, ZNF724, ESRRA, ZNF853, SIX3, ATF3, SOX3, ZSCAN26, HES4, THAP10, CLOCK, CREB3L1, DNMT3A, SIX1, ZNF728, TEF, ZNF454, NKX2-2, GMEB2, ZNF37A, ZNF43, ZNF133, FOXJ3, ZBED3, HEY1, ZNF407, TEAD1, ZNF875, ZNF214, ZNF554, ZNF713, STAT1, CIC, ZNF440, ZNF205, ZNF331, YBX1, ZNF548, ZBTB33, ZNF543, INSM2, PHF1, NFKBIL1, XBP1, HES6, TCF12, NR1H3, MEF2C, GLI2, STAT3, ZNF891, CEBPD, ZNF195, IRF1, SIX5, ZNF221, EMX2, SHOX2, ZIK1, ZNF500, ZFPM2, ZNF33A, ZEB2, IRF9, ZBTB5, ZNF101, KLF11, ZNF446, ZNF300, ZNF527, SIX2, ZNF565, HESX1, NFYB, ZNF671, ZBTB6, PBX4, VAX1, ZNF746, ZBTB45, ZBTB8B, ZNF530, SREBF1, PKNOX1, NR2F6, ZNF112, ZNF17, RB1, ZKSCAN8, HMBOX1, EGR1, TP53, POU3F1, VDR, FOXJ1, RELB, ZNF10, THAP7, ZNF658, NUPR1, FOXP2, GLI3, GATAD2A, ZNF667, PURA, REST, ZBTB44, TCFL5, GRHL3, ZNF569, ZNF680, ZNF445, ZNF107, FOXR2, ATF2, E2F5, FOXD1, GSX1, ZNF227, ZNF486, ZFP82, ZNF197, ZKSCAN1, SOX15, ZNF347, ZNF92, ZNF304, FOXN2, ZNF142, MEF2D, HES2, ZNF416, ZNF155, ZBTB7B, ZNF19, ZNF398, ZNF665, ZNF441, ZNF571, NR2C1, NEUROD2, GFI1B, PRDM2, CUX2, MAX, FOXD4L5, ZBTB43, ZNF124, HSF1, AHR

Column: 41467_2026_76688_MOESM9_ESM.xlsx-Table_S7-Supplementary_Data_7-_for_Figure_4; 41467_2026_76688_MOESM9_ESM.xlsx-Table_S7-Unnamed_1
Genes (65): AGRP, QRFP, NPPC, NMB, INSL5, UCN, GNRH2, UTS2B, CBLN1, NAMPT, CALCB, POMC, CBLN3, CBLN2, GHRH, CBLN4, CORT, TRH, PENK, CARTPT, SPX, SCG5, CHGB, NPFF, IAPP, EDN1, PDYN, GHRL, VGF, NXPH3, NUCB1, SCG3, DBI, TAC1, NMU, CRH, NPB, UBL5, NXPH1, UTS2, NXPH2, SST, GRP, EDN3, AGT, ADCYAP1, SCG2, KISS1, RLN1, OXT, NPPA, VIP, CHGA, GNRH1, NTS, GALP, TAC3, PTHLH, ADM, CCK, NUCB2, NPY, GAL, APLN, UCN2

Column: 41467_2026_76688_MOESM12_ESM.xlsx-Table_S10-Unnamed_15
Genes (1608): MAP2K5, C16orf54, CST2, NKX2-4, COX5A, ITGAM, CLPB, LCORL, MFGE8, PHGR1, SMARCA2, HLA-DQB1, SULT1A1, PSMA6, CSNK1G2, SPC24, AGO4, PRKCD, DNAH8, PLCL1, PRDM5, ATP13A2, PRSS8, ZFP57, NUP160, SLC3A2, RAMP2, GCKR, RPRD2, COL22A1, LONRF2, ARRDC2, C19orf12, RAB33A, KHDC4, CCDC85A, ATXN2L, KCNN3, IL27, RGMA, TMEM74, NBEAL1, UBE2U, SLC36A4, RAC1, SH3PXD2B, C1orf94, HOXC12, CYB5B, PPARG, SERPINA10, TLL1, LYPLAL1, NXPH4, CALCR, TRIM7, CPD, NELL1, KCNG1, EPPK1, CCNE1, RORA, VIT, SDK1, TEX29, ZNF208, SQOR, ARHGDIG, SERPINA3, NR3C1, CSNK2A2IP, SYTL5, GIP, NYAP2, FAM184B, KCNG4, EPHB1, ZDBF2, CRYAA, PLLP, DNAJC10, SKAP1, PPIP5K2, IL13RA1, KLF3, H2AC8, BATF2, GABRG3, BBC3, KIF16B, NINL, CDK11B, PHLPP1, RAPSN, HTR4, H3C4, IPPK, SLIT3, THSD7A, TMEM115, HEY2, ADCY3, SP3, FLT1, RPLP2, TTBK1, TRAPPC11, SPDEF, LONRF1, ZNF133, SPINK8, WNT4, STAU2, SPOCD1, ZBTB7A, TSEN15, POLR2A, SLC22A2, METTL15, HAX1, ETAA1, COL16A1, IL38, CFL2, NMU, RNF216, NICN1, ARPP21, NATD1, LUZP1, RNF11, SNUPN, KIFAP3, NUCB2, CYP26A1, GSDME, UTP18, UQCC1, HIP1R, PGC, OLFM3, ATOSA, NOL4, CCDC68, MORN3, MAP1LC3C, CDKN2C, BCKDHB, TCF7L2, STRC, MICA, MAP2K3, CLK4, UNC5D, NKX2-6, NDUFAF4, TPTEP2-CSNK1E, H2BC4, FAM220A, INTS5, PKD1L3, SLC30A8, GALNT2, TPPP, AKR1C2, NAA40, MAPKAPK5, HBEGF, HOXA2, DAND5, ARHGAP21, PPM1G, ERBB3, TYW3, ZKSCAN8, SLC38A11, PARVA, ARL11, CTSG, PTPRK, PTBP2, ITSN2, CEP63, ST7, HERC1, COPZ2, IQCF6, EFEMP1, APLNR, TREM2, EPS8L2, MMP16, ATXN3, PRDM8, XYLB, CD2AP, CDC20B, MEP1A, GAPVD1, RMI1, IFT57, RABGAP1, CALHM1, ALPK3, SLC25A20, RSPO3, SHROOM1, GALK1, APOC3, TXNDC2, HHIPL2, ZNF486, CLEC14A, ADAMTSL3, PTPRR, COA1, MLXIPL, TBX18, H4C8, DPP10, REV1, HDDC2, MAB21L4, PNLIP, RAD23B, RAF1, MVP, COBLL1, POMGNT2, RPS10-NUDT3, PPARD, ZFAT, LY86, ANKS1A, OPTC, PACSIN1, RBM19, H2BC7, TBL2, EMC3, TENT5A, SH2B1, TINAGL1, IHH, ERC2, ALKBH5, NEUROD2, TNRC6B, ZNF608, GNPNAT1, GADL1, DNASE2, LAMB2, SOCS2, PLXNA2, PMFBP1, NDFIP1, MICB, ZSWIM6, ZMIZ1, E2F1, SGCZ, ABHD17C, MAP3K1, MARCHF1, HCN4, TMEM40, FOXP2, ATP6V0E1, GIMAP4, PEX5L, SART1, FRAT2, LGI2, PPP2R1B, NAB1, CAVIN4, DSTYK, MEX3C, ABCA1, UBE2G1, OR14J1, PRSS16, LMAN2L, TREML2, ADH1C, ERI1, SIM1, ADRA1D, GCFC2, PTPN12, TLE3, FGG, SSBP2, SLC10A2, USP4, CEP55, DZIP3, TULP1, SMIM23, RGS17, ABRA, CRP, TMEM250, FEZF2, GPR12, G6PC1, TCP11, AFG1L, ANKRD31, RNF39, CATIP, LMX1B, RESP18, AFF1, COL6A1, GRID2, NDN, SMIM30, LRP1B, PCDH17, ALDH2, PTPDC1, LEPR, MASP2, GPCPD1, RCN1, FOXN2, PTPN9, ADAMTS20, KLHL8, UNCX, EIF5A2, SOX11, GP1BA, AUTS2, KRAS, GNA12, HLA-DRB1, FAM194C, BSX, PFDN1, RARRES2, STX7, FAM163B, TEX264, GDPD5, MERTK, LTO1, FAS, BRAF, CRBN, SLC25A3, GEM, OR2Y1, IL17RC, BTN1A1, SLC24A2, NDUFC2-KCTD14, INA, CYP1A2, FEZF1, CBLB, TBKBP1, HIVEP3, FGF21, CCDC62, MAPK6, CAMKMT, GORAB, NXPE2, SLCO1B1, CSHL1, PPP2R5C, RNF157, B3GNT7, DNER, FOLR1, NXPH1, NHLRC2, ASGR2, CARD6, SPDYE12, GRB10, SMAD2, ANLN, POMC, SYDE2, PRMT6, ALKAL2, CHORDC1, CYB5R2, NAT2, BMF, LIPG, RASSF10, GSDMC, BCL11B, MSR1, FGFR4, SMARCA4, PSMA4, ADAMTS5, OBI1, CHST1, CYBRD1, AADACL4, EVX1, ZNF318, TTLL12, HLX, LY6H, LPAR1, AXIN2, CRIPT, AP1S2, IRX3, NPAS2, LCTL, CWH43, PLTP, CYP17A1, DOK5, CD300LG, MEX3B, SAP130, HAPLN3, ATP6V1G3, ACADS, BAIAP2L1, RCOR2, STK31, SERINC5, NKX1-1, HORMAD1, STX4, SAXO4, C12orf75, CPA1, HMHB1, UBR7, FKBP1A, U2SURP, CSH2, PSD3, ACTRT2, KCNK3, CAMK1D, SLC10A6, RNF135, TMEM107, RGP1, SMC5, BANF2, NFIL3, NFATC4, GPAM, GRM2, TMEM132E, NAT14, WRN, CST6, MFAP2, MSRA, FTO, GATA3, GOLGA8S, EFEMP2, KCNJ2, SNAI1, ALG10, DEFB135, SIX1, SYT11, LDAH, SPAG17, SLC71A2, TMEM54, ELF3, RBBP8, GTF2IRD2, SAXO2, OTOL1, TNFRSF14, MAU2, SPTY2D1, TMEM151A, ZNF354C, NMI, TIMD4, MRPS11, NAGLU, CFAP97D2, CLXN, IQCF2, OVOL1, PMPCA, RASSF8, MC5R, OR4A5, PTPRN, ANXA5, KCNU1, TBC1D21, SLC16A7, SLC15A5, ECHDC1, ATOSB, SNX19, AFG2A, PLXND1, CSF1, AOC1, TNFRSF19, PNMA8A, WDR11, NPPB, EDEM2, KY, TBX10, CYLC2, GRID1, RCOR1, CPEB4, PSMD12, ENG, SLC37A4, MINDY4, IRX1, CCDC9B, PNPT1, GRM7, PUS7, PAK5, PPDPFL, HGFAC, ZNF48, TMEM91, SALL1, PTMA, ZPLD1, ANTXR1, HMCN1, NIBAN1, GID4, DMAC1, BCL7A, EPHA7, SORL1, UBN1, SIDT2, OLFM1, BPNT2, FLT3, SLC12A3, CTDSP1, KLF14, GIPR, ATP13A5, HSD17B1, CCKAR, GOLGA6L4, TSGA13, INO80, PALD1, FGFR1, PRKAG3, SLC12A2, CELA3A, CADM2, ST8SIA4, SLCO6A1, SMUG1, STXBP4, MON1A, LIMA1, PDZD8, ATP1B2, OTUD7B, RTP4, FOXO6, PIK3R1, DIXDC1, MAP7D1, DEFB112, PCDH8, RASL11A, SHISA9, SCAMP4, GPRC5B, KSR2, TRPC4AP, GALR1, SP6, SKOR2, SDC1, C6orf15, C16orf90, EBF3, TPBG, ADCY9, SUFU, CABP2, OR5W2, ACTR3B, MAPK3, PEPD, C2CD4A, PITPNC1, SMCHD1, RREB1, ECEL1, NDUFA12, TUT7, CCDC91, C3orf38, ZCCHC10, UHRF1, SLC38A1, INTS10, PLD2, UMOD, SLC35F5, PGP, CPSF6, KCNS3, PPP6R3, PRSS27, LMNA, RASGEF1B, CDK15, TFAP2B, DYM, FOXO1, SLC32A1, N4BP2L2, OR4A16, KLF16, ZNF408, PI15, BNC1, MRPL16, ASPSCR1, UTP25, TNNI3K, APOE, SLCO4C1, KIF27, KCNJ16, ZNF316, SLC17A2, TCAIM, SYT14, PML, ZNRF3, GLI3, FANCC, RPS26, BNC2, DMXL2, PDE8A, NEXMIF, BARHL2, IFNGR1, ATOH1, RASD1, FRA10AC1, TCF23, HSPA1A, SEMA3C, ABHD17A, STK39, EFNB3, SFRP2, ADGRL2, ZC3H11B, ADGRB3, PIK3C3, HHEX, MAFF, PRRC2A, SAA2, ZNF322, ELFN1, NPIPB6, ASXL1, C15orf61, INHBB, YBX2, DDX60, POU3F3, NPY, ADAMTS6, IP6K3, PCP4L1, TRAK1, CYP1A1, H2BC6, NUTM2F, CLDN23, HS3ST3B1, RAP2A, PDZRN4, CPSF2, AHCY, BRK1, HERPUD1, TMEM182, APOB, BCL11A, VPS37B, ZNF629, DLC1, KCNH2, NOLC1, RFTN2, FAM135B, COMP, GABPB2, REEP2, ADH1B, MARCHF5, OASL, CTXND1, BCL2L2-PABPN1, PRR12, DNMT3A, CWC22, DCAF12L2, NAALADL1, MAN1A1, VPS33A, HSPA4, ZNF366, SCGB1D4, KCTD15, LMO1, FAM50B, CPA5, NFE2L1, RNH1, HDAC11, HHIP, PPIF, B3GNT8, KIAA0408, NPVF, GABRP, GAL, USP49, KLHL29, CCDC112, TLR4, C4orf54, TEAD4, WNT9A, LACTBL1, MEI4, DMBX1, ZNF521, GPR139, PAEP, DNAL4, LIPC, OR8U3, VKORC1, GAN, P2RY1, RBMS1, UGT2B17, HSD17B12, PTH1R, JUND, TTC34, LRFN2, GABRG1, GRM4, MICU3, NMT2, FBXO33, HLA-DQB2, COLGALT2, LHX2, CXXC5, ASTN2, FANCL, RILPL2, HS3ST3A1, NTMT2, CENPW, FGFR2, NOG, ZBTB38, GNAS, CSRP2, KCTD8, ATP5MF-PTCD1, CYP7B1, PABPC4, MUC22, IGF2BP3, POLD3, ELP6, HCRTR2, ARMH2, ELL, TTC17, HFM1, FLNB, RPA1, SCFD1, RIT2, LMO3, RAMP3, PRPF3, FBXO36, SYNDIG1L, HLA-DQA1, SUSD1, NT5C1B, RIMS1, CPNE7, TRMT11, SAMHD1, C14orf39, DACT2, LPL, NEDD9, TPD52L2, SERPINB7, SPATA31E1, TCF4, HAPSTR1, GUSB, RTP2, NOTUM, MLXIP, MCTP2, ZNF696, ITIH4, CDRT15, NSMCE2, ACSL6, DYNC1I2, DEFB136, OLFM2, TLR9, LDHD, KCNQ5, SLC2A10, PRDM6, MTTP, THNSL2, CCDC188, MEFV, AGMO, VANGL2, SEC11A, H2BC9, SLC12A7, CPM, DCDC2C, ZNF407, MMP15, ZNF169, PPM1B, S100B, GRID2IP, PRAMEF1, ADAMTS19, OTUD1, CLIP1, PREX1, TNFRSF11B, NCOA1, IGHMBP2, BBS4, FAM133B, PDGFB, CAMKV, SLC6A4, CPS1, NCOA7, XCR1, HCAR1, TBX21, CTNND1, HCAR2, FAM180A, NEURL1B, FAM180B, TMEM244, PTHLH, PEMT, WNT1, SEC14L4, TBC1D32, CBX3, YWHAQ, MRM1, SEMA4F, CRISPLD1, APOA5, XKR9, UBE2L5, CEBPG, CMKLR1, SLITRK6, CENPF, AKAP6, TAL1, IGF2BP1, PSMD4, HLA-B, NOTCH4, BRINP1, USP36, CDYL2, YWHAZ, RTF1, SERPINB9, NME9, KANK4, OR4S1, SYNDIG1, UQCRC1, CTSB, NKAIN1, SLA2, PCDH7, ELAVL2, KLHL24, ICOS, ANAPC16, NPR3, ARAP3, ELMO1, CEP250, TRIM64C, CYP24A1, MSTO1, DUT, DYRK1A, FNDC3B, SH3GL3, ADK, CLEC18A, GNAT1, HLA-DRA, MAP3K14, CDCP1, DCUN1D4, VRK1, THEM4, F2R, CDH9, ADCY5, CACHD1, IMMP2L, TFAP4, ASRGL1, CPA4, SIPA1L2, HEATR4, PGPEP1, NUPR1, H1-4, MOK, GHSR, HMGN4, MTCH2, LRPAP1, FRRS1L, KNTC1, MACIR, CCNT2, H4C5, KLHDC4, ACSL3, SEPTIN9, RAD54B, UBE4B, SH3BP4, MBOAT1, RASA2, TRIB1, SNRPA, BICD2, ENSA, BCL7B, SLC7A10, SMIM38, ADAM17, CDCA2, HEYL, KNL1, FAM13C, TRAF3, EPHB2, SIGLEC9, RFLNB, HVCN1, FBXL17, PGBD1, PTEN, SMAD3, IFI30, PCGF5, EBF2, SLC28A3, LAYN, AGRN, PSAT1, DENND1A, NCOR2, LYZL4, KRTAP4-16, OR9G1, ZNF346, HTR1A, CTCFL, MINDY3, MYEOV, KLF13, TRAM1L1, ADGRG6, PITX2, CTRB2, RP1L1, MEF2D, TRPM3, AGER, SMIM20, SLC8A1, SDHB, PAX2, LZTS1, MCC, COL8A1, PKP2, MLN, BLK, CCDC34, TMTC1, RUNX1T1, LARS2, GIPC2, SUPV3L1, ANAPC4, C8orf90, GABBR2, ERO1B, TSHZ1, CLIC4, MITF, SV2A, CYB5R4, GDF15, TGFB2, C10orf90, C6orf58, CYP3A7, FBXO27, DNAJC12, RPL10L, TACR3, TFPI, MXD3, TASOR, C1orf21, KIF2B, PRDX5, CNTROB, SH3GLB2, SERPINA2, STXBP6, SFMBT1, RASGRF1, DNAH5, PAFAH2, FAT1, C1QTNF9B, CYTL1, UBAC2, FTCDNL1, KIF1A, CACNA2D2, EMX2, EEF1B2, HNRNPR, LEMD2, PHACTR3, FGF4, TEX15, MRPS14, SPATA19, SP7, CPO, CDIP1, LMAN2, SCG5, HTR1F, MC4R, SND1, LRFN5, FBXL16, RRAS2, SUSD5, PAPPA2, KPNA2, VEGFA, ZBTB10, GBE1, MAP3K7, ZC3HAV1, EPB41L2, ZBTB46, TMEFF2, CCDC190, FCN1, CARNS1, FNDC10, IP6K2, ITGB8, HTR1B, UBE3B, TTLL6, ZNF367, TDRD15, PIGK, ARL14EP, KCNT2, GHR, CTDSP2, SCGB1A1, HIPK3, STAC3, TSPAN17, MAPK11, TRIM8, SEPTIN8, AAR2, CFI, BANK1, CTSC, RNF2, GH1, KRTAP4-12, CATSPER3, SLC25A37, SSX2IP, COL11A1, DNAJC5, CCL23, RBM25, FGF18, BRI3BP, SCARB1, WBP2, CRADD, MLLT10, SLC52A3, KPNA3, FAM167A, TMEM95, NENF, PDE5A, EGR2, HLF, MRPS30, BRD2, ZHX3, IGF2BP2, CEP41, ETS1, CHP2, SPATA31C2, DR1, PRRX1, PRAG1, ACTR5, ARHGAP40, TMEM160, ISL1, ABTB1, STX1B, CBLN1, RBMS3, MAPT, UGT2B15, IL20RB, SPEM3, ABO, POC5, OLFML2A, LRATD1, SIGLECL1, ACAP2, RUSC1, TEF, TFAP2D, ID4, SHOC2, CHCHD7, OGDH, PDZK1IP1, MAPKAPK3, ASB1, MVK, ACVR1C, RIC8B, NME1-NME2, CPNE5, SERPINA6, SLC6A15, MYL4, KCTD16, ARID5B, PRSS37, CERS2, MNS1, FGR, MTIF3, SMIM29, ZNF804A, STIMATE-MUSTN1, PSIP1, FERD3L, BTN3A3, PDE1C, PAPPA, LRRC1, NPPA, PHTF2, SPATS2, HIF1AN, ADISSP, MMS22L, CHRM2, ZSWIM2, TUG1, CEP162, CDH19, SEC11C, ARAP2, TTI2, H6PD, PRSS55, KBTBD2, AFF3, WFS1, FTH1, CDC42BPB, SLC22A11, KCNJ15, PHF7, UFM1, C1QTNF4, EVC2, POC1A, CCK, HNF4G, KPNB1, ICE1, ZCCHC7, SLC7A13, ASCL4, SEMA4D, TMEM270, GRK7, SULT1C4, OCEL1, DUSP29, ISOC1, IL17B, SRP54, EZH1, LSM6, LOXL1, CPAMD8, HYDIN, ABHD5, SMARCD3, AMHR2, CEBPB, SNRPC, ZBTB9, SLC39A11, TSPAN3, PHF2, NPPC, BCAM, H1-8, HECTD4, TINAG, PTCH1, WDR76, ERBB4, HOXA7, PTN, MTPN, ELP3, SNTG1, RHEBL1, DUSP6, QPCTL, SYN2, PDLIM5, BTN3A2, PDZK1, MAST2, CEP192, DPM3, RCBTB1, MSANTD1, SMIM21, EXOC2, ACOT6, E2F7, TGM2, NCR3, AMIGO1, FGF9, PSCA, DMP1, APOC1, DYSF, H2AC6, RBM48, UNC13C, CNGB3, PA2G4, LIAT1, IGF1, FANK1, HMGA2, RIN2, PHC2, PRR15L, RBPJ, LRRC30, UBXN2B, TMEM176A, CDC42BPA, CBFA2T3, TACR1, DSPP, SBK1, SAYSD1, BTN2A2, CRIPTO3, OR5D3, IFI44, BSN, ABRAXAS2, AKNA, PLA2G2D, EYA1, SLC7A1, ARHGAP26, KRTAP4-9, OR2B11, KIT, DRD2, RMI2, HSCB, ATXN10, ASAP3, FBLN5, SETBP1, LOXL4, ADH7, AMY1C, BPTF, IHO1, AGBL1, SACK1C, CDK2AP1, CIAO3, ISG20, HOXC13, FIGN, AZGP1, C20orf173, LIMS2, DUXA, SPEM2, TBX15, SCAP, EVI5, TAB1, CMTR2, DYNLRB1, P2RX7, SPEM1, GRIA1, ZDHHC1, ADRB1, C22orf31, CDC123, TLK1, AZU1, FHIT, CDK17, SIX3, CEP120, H1-2, ATP1B4, AKTIP, TYRO3, NNT, CIBAR2, HLA-DRB5, CDC25A, GFAP, SIK3, BCDIN3D, HINFP, EPHX2, LNX1, FAM110C, LOX, PRKG2, TBC1D4, C1orf105, NUCKS1, EZH2, LSAMP, AQP8, STC1, CXCL5, LPA, ASS1, CARD11, CIT, ZNF92, ARL17A, DEUP1, CHST8, ZBTB7C, CADM1, CD19, RAD51, GAP43, CDKN1B, SERPINI1, OLFM4, WDR97, ZBTB42, FHDC1, C17orf58, QKI, OTUD4, SPMIP4, DPY19L3, TNKS, SHBG, SPATA16, CDCA7L, MVB12B, MOSPD2, CAPZA3, MUC21, CDC5L, LRIG1, BCL2, RRAGD, SYT12, POP7, AKR1C1, ADRA2A, LAMA2, SPATA18, DCUN1D5, SDR16C5, ARSJ, GUCY2D, CLEC20A, SLC27A6, GRXCR1, RPS7, EPHB3, UNC79, CCDC71, TRIB2, SLC25A19, MBNL1, SYT10, TNFAIP8, TRPS1, ZNF704, GLP1R, AIF1, SLC16A11, TRH, LTA, C12orf71, OSR1, NDUFS5, RPS19BP1, TMPRSS11B, CDK5RAP3, UBP1, ERAP1, HMG20A, IGFBP3, TMEM106C, GFRA2, OR4B1, TNNI1, TTC29, MED30, GSAP, OR4X1, SMOC2, ZNF14, TACC3, FLI1, PTGFR, OR2J3, PSMD3, FKBPL, SSR3, CRTAC1, NFKBIL1, HLA-G, SNAP47, GCK, CELSR2, LGSN, HEXIM2, TTLL4, IPO9, SPG7, USP10, HLA-C, LINGO1, HEMK1, SMIM40, LNPEP, ALG10B, CCDC179, WFIKKN2, EGF, RBFOX1, DNAJC1, RB1CC1, AXIN1, CASTOR1, C22orf42, RIOK3, PDHB, RAPGEFL1, NME6, CSGALNACT1, COPS7B, GRB14, TRAFD1, ZNF771, LINGO2, EDAR, CSNK2A1, SLC6A13, IQCN, EFNA3, LIPH, CMYA5, MACF1, HAPSTR2, NSUN3, STRBP, KCNK5, ONECUT1, SMIM45, CASZ1, PACSIN3, BASP1, BDNF, SRSF1, FIBP, RNF144B, ADAMTS3, RGS7BP, ASCL2, MAPK9, RSBN1L, SYT4, OSM, TMA7, RILPL1, NFIA, ROBO1, PDS5B, SH2B2, NUF2, ASCL1, GPR149, NDUFS3, KRR1, FTMT, GH2, TSC22D2, SENP6, DMRT2, HCAR3, TMED7, NPTX1, NRP1
